Paper: PMC2847700
Gene lists read by software from the paper's tables and supplementary files (Rummagene). Names were converted to human gene symbols, whatever the organism studied; row order is not kept.

Column: gm130-S2.xls-Predicted_PM_called_targets-Up-Regulated_miRNA_targeted_genes
Caption: the laboratory after an overnight fast. Subjects did not take their usual medication for **2**  Additional file 2miRNA lists and subject demographics  Click here for file
Genes (2200): UBE2D1, HSPA5, WDR37, HMGCR, ST6GALNAC3, BAMBI, VTCN1, BAZ1B, ARHGEF6, SETD2, BCL11A, BTRC, F3, MGAT4B, CYP1B1, UCHL3, BDNF, GRAMD2B, UPP2, IPMK, NAA15, INO80, RIMS4, GFPT2, BCORL1, SERBP1, H1-0, EIF1AX, PCDH9, WWC2, LRRC3B, CA10, GNAQ, HMGB1, ID4, SINHCAF, RUNX1T1, KPNA2, NIBAN2, USP15, RPS6KA4, CACNA2D2, ARID5B, HES7, NRP2, VASN, TBC1D15, RAB6C, TSPAN9, GRAMD1A, KMT2E, PHF2, CHD9, YWHAG, JMJD1C, WWP1, PRPF38A, C11orf68, PRKAR1A, PDZRN4, PIP4P2, UBFD1, SIN3A, VAT1, CCNJ, CORO2B, HOXA5, OGA, FGFR1, APP, TBX1, NOL4L, BMP2, LCLAT1, PAX2, ADAMTS6, HOXA3, AEBP2, PKD2, NACC1, CFL2, DENND10, VPS26A, GPR88, KLHL14, SLC5A3, UTY, ACVR1B, LCOR, SYT1, AMPD3, NPAT, BOLL, MARK3, FAM53C, LRRN3, CDKN1A, SIAH1, KIF1C, NR3C1, ACSL4, LAMP2, PPP1CC, NTRK2, ELK3, TEAD1, NEK9, SOBP, DUSP8, NPTX1, EXOC5, RNF128, SLC49A4, ACTN1, YWHAE, SYNGAP1, NSRP1, SLC1A2, DDX3Y, MBD5, PRP4K, DACH1, RAD23B, CDON, ACTC1, SLC2A4, DYRK2, THRA, ANO6, SOCS3, CTNND2, SGTB, TGFBR3, SYDE1, BACH1, STX6, DNMT3A, TLK2, SLC9A1, CARD10, MKLN1, SLAIN1, LRIG2, WDR45, BICD2, CCSER2, NUP50, AKAP11, ANKS1A, MTSS1, EMSY, PTPRR, RBM39, PBX2, PPP2CA, SLK, REV3L, ETS1, ELAVL2, GAB1, WNK3, ST18, OSBP, SETD5, MASTL, ZNF2, AHCYL1, SESN1, MIGA2, TARBP2, FAM193A, DGKI, YWHAQ, SERP1, DNAJC27, SPTBN1, DHX40, HS6ST2, HAS3, MAT2B, TFG, NFYA, PPFIA1, ACVR1, SNX6, SLC38A2, FAM107B, TMEM132E, DYNLL2, PDK4, PPFIA3, ST7L, CPEB4, TBL1XR1, DGKB, CDV3, AXIN2, EIF4E, USP25, PDE4D, MYLIP, LPP, TNKS, NDEL1, RREB1, TSG101, PGRMC1, HELZ, TAPT1, MAP3K5, SLC7A11, PPP3CA, TUT4, INPP5A, IGF1, BMI1, TNFRSF19, TBC1D14, SP2, EYA4, GNB5, KBTBD8, BCL6B, BCL9, DCAF10, FGF9, HSF2, CRY2, PAPPA, YWHAH, ADGRL1, PLEKHA3, DSTYK, SLC35A4, PAK6, HAPLN1, COL1A2, ZFYVE26, PUM2, SOX4, KCNJ2, SRSF3, NR4A2, GRIN2B, RBM15B, LASP1, CAV3, GRM7, MAPK3, RTN1, ADAMTS19, PCDH18, USP10, BICRAL, CASZ1, TARDBP, USP32, ZNF423, HMBOX1, FZD7, RAB8A, ZNF395, CHD7, MORF4L1, EIF5, ZEB1, MSH6, ATP6V1A, TOB2, SERF2, ZBTB20, CBX1, INHBB, SYNRG, FUBP3, COPS2, HIVEP2, FILIP1L, LRRC15, COPS7A, UBE2R2, C1orf21, PHF3, RBM25, ABCA12, MYO1D, SALL3, VEGFA, EDC4, PPARA, WAC, TCERG1L, ITM2B, ST8SIA4, PALLD, PNPLA6, TECR, GLCE, IRS1, CCN2, COL11A1, USP6, G3BP2, EDEM1, HMGB3, MLLT3, BCL6, SALL1, ATAD2, RMND5A, NMT1, RERG, AMMECR1, USP14, KPNA4, CD47, PLEKHM1, PCMTD1, STARD8, HIPK3, USP37, PPP6R1, ARHGAP12, RET, HPRT1, PPP2R3A, PIP4P1, CHPT1, CACUL1, UBE2Q1, KDM6A, ROCK2, SON, PTPRE, RRM2, BIRC6, CSNK1A1, S100PBP, MAP3K14, RNF6, ACIN1, HOXA10, RBL2, HSPA4L, CBFB, MAP2, PRRG1, CTNNBIP1, GPR63, PRR16, RAB5C, DMTF1, CBFA2T3, ARHGEF9, TSKU, STX16, CD164, LMAN2L, CTDSPL2, TBPL1, DDHD1, CCT2, PDGFRB, BRD2, RASD1, MAP7D2, GPR158, KDM3A, PPME1, MAFG, BECN1, SIK2, UBAP1, EFNB2, ZNFX1, CSMD3, HEMK1, USP2, ATXN2, CLIP4, RAP2C, KMT5B, HMGCLL1, TM9SF3, PHF1, TUT1, UBE2N, MAF, KDM5B, STUB1, FMN2, GID4, CALD1, SMAD3, HMGA2, SPSB1, MTERF4, ARHGAP35, GHR, TFRC, ANKRD9, DPP10, JAZF1, TFAP4, BPTF, ASF1A, TRAK1, SIX4, SLC11A1, CDK17, CLCN5, PRICKLE2, SUPT16H, GUCY1A2, MAP3K8, KMT5A, ACSL1, LUZP1, HAS2, FOXN2, ANK1, RYBP, KMT2C, PLAGL2, GATAD2B, UBE2A, HERPUD1, EIF4E2, ATP5MC2, SIDT1, TP53INP2, SLC17A7, CASKIN1, NDRG2, CC2D1A, NR2F2, CCDC47, PCDHGA12, TRIP10, CYB5B, CRIM1, GOLGA1, PCDH17, P2RX4, SOWAHC, CACNA1C, KIAA1328, CDYL, EREG, WNT2B, HOXA9, MAT2A, SNRK, LRRN1, NR5A2, SMARCE1, WDR47, TMEM54, SS18, USP6NL, RBM24, ADGRL2, FAM53B, PDIA3, ZIC4, TP53INP1, TIPRL, EIF4ENIF1, MRGBP, CDS2, KIT, RC3H1, PDAP1, SFRP1, CUL4A, CPM, SVEP1, PIM1, RASL12, IPO9, KHDRBS3, SASH1, ESR1, SLC2A4RG, PRTFDC1, RFX4, HAT1, NAA50, SMOC1, CRK, ARL4C, COPS4, ZRANB1, NFIA, CARM1, NIPA1, ZNF436, FXYD3, TLK1, RABGAP1, VANGL1, SNX16, PCYT1B, LRRFIP2, FGD5, PPP1R16B, TAF12, RANBP2, RPS6KB1, SRPK1, KREMEN1, DMD, SUB1, SCN4B, COL12A1, TMEM260, SRI, ESS2, OGT, LRRC1, RALGDS, BCL2L1, TSPAN5, LIN54, ACOX1, MED12L, HOXA7, XPO7, RPS6KA1, VEZF1, SNX19, PHACTR3, RAB22A, COL5A3, OTX1, OTX2, RGL2, FBXW7, CRTC2, FAM110B, MTUS1, RECK, MCL1, MYH9, SNN, ZNF513, G2E3, ELAVL1, RBL1, MEIS2, BEX3, DYNLT5, CHTOP, TMEM50B, UBE2W, KIF2A, UBR1, NUP35, SSH2, MAP3K4, RB1, CRELD1, ZFYVE21, COPG1, SS18L1, ZEB2, RBFOX2, NCOA4, EGR3, KANSL1, DAB2IP, SYT11, FAM117B, EDAR, SLC39A10, KCNJ3, ASH1L, SRSF6, EDNRB, CELSR1, EPC2, SOCS2, PDE4A, PCDHAC1, RHOT1, STAT6, PTBP3, ZIC1, LSM14A, TMEM87A, NANOS1, ATG14, BCL7B, CDK16, NID2, NEUROD1, RAPGEF5, NCOA3, GARRE1, TAB3, NUTF2, CTNNB1, KLC4, AGO4, PARPBP, STAM, ARHGEF3, SGCD, ASXL1, SLMAP, SNTB2, TNFAIP1, TRA2B, UBE2V1, AJUBA, KCNQ5, PPP3CB, DDX17, GPBP1L1, TAL1, AGO2, DENND6A, YTHDF2, RIN2, ARMH3, SP3, RAB1A, MBNL2, MTF1, STX8, ATP2B1, HIF1AN, UBN1, COIL, NPTN, TMEM255A, GRSF1, NPAS2, MTMR3, FNDC5, KCNJ12, TFAP2A, SREBF1, LANCL2, ELL2, RAB2A, SYT4, PAX3, ZBTB46, DKK1, TMUB2, SORL1, E2F1, ENPP2, SMOC2, UBC, COL10A1, PDLIM5, RNH1, RAB11FIP1, FMNL2, FMO2, AKT1S1, KIF21A, USP9X, CTSD, ADD3, CALR, PHC2, MTFR1L, MARK1, CTNNA2, CBX3, SLC40A1, RASSF5, CSNK1D, LONRF1, RTL3, SLC25A35, SLC1A1, ITPKB, FOXC1, ZDHHC17, FEM1C, HIC2, DTNA, BTG3, PLA2G15, SPTY2D1, DPYSL5, MAPRE3, SEMA3G, NKAPD1, DYNC1I1, EZH1, NEDD4L, NEO1, NHS, LRATD2, CELSR2, SMAD5, ST8SIA3, VAV3, UBE3C, TOX2, EP300, CANX, CFAP263, PTPRO, STAG2, ACVR2A, TOPORS, GPATCH8, FZD8, NAV3, NDFIP1, TMEM59, MED28, TAF15, JAKMIP1, CDCA4, SCAF8, MPPED2, FBXO33, RBM33, SPOP, ZFR, METTL8, CLDN12, HAPSTR1, PPM1B, ZC3H11A, FIP1L1, CDK19, PLCB1, HIPK1, PIEZO1, PHLDB1, NELFE, ADAMTS5, SLC71A1, REEP3, KLF9, PEX13, MAPT, RALGAPA1, PPP1R12A, SOX6, L3MBTL3, KLF10, ZNF706, EPN2, ARF4, LRRC7, MBD2, QSER1, TIRAP, CPD, FBXL5, CWC25, EHMT1, ZNF25, IDH2, TEF, PTPN23, MARCHF3, ARRDC3, SENP2, FGF1, AKTIP, CS, TBL1X, EEIG1, SMURF2, MAP2K1, STRADB, ZBTB7A, TMEM135, HRAS, SPAG7, PTEN, SRGAP3, ERLIN2, PTGER3, TRIR, SLC9A6, PPM1D, SIPA1L3, CNOT2, CXXC5, KLHL18, TOR2A, SP8, RANBP9, AMER1, CX3CL1, PCDHA5, GCH1, PLEKHH1, ARHGAP1, CREBZF, BCL2L2, PKNOX1, CLOCK, PAFAH1B2, FBXO3, CTCF, CNTN4, EPB41L4B, ACTR2, PARP8, ANKRD13C, TBC1D22A, PPP2R5C, IGF2BP2, ZBTB4, ADRB2, RTL9, PTP4A1, FNDC3B, FNIP1, SYNC, CRISPLD2, DCUN1D3, VCAN, TMEM245, INTS6, NR1D1, ARMC5, GLUD1, LAPTM4A, C5orf24, SIDT2, H3-3B, TBC1D20, UBE2Z, OCRL, ESCO1, CRACR2B, ATP2C1, PALM2AKAP2, FRMD4A, MLEC, ETV6, PABIR1, APBB2, SDCBP, CHD2, TRAPPC8, WIPI2, DLG2, SMNDC1, MIPOL1, MACF1, ARHGAP29, DNAJB1, NOVA1, BTBD3, FMNL3, CNOT6, CD69, RAE1, TSC22D2, ZFYVE9, TLE4, PCGF5, PCGF3, RSRC2, SMAD6, CCNY, PTCH1, CPEB1, ZBTB44, SCN1A, PYM1, RAB30, CAMK2G, GSPT1, ZNF148, AFF1, NEUROG1, PKIA, SUMF1, EFCAB14, ZNF704, TGOLN2, KIF1B, BNC2, VAMP3, DCBLD2, AGRN, RAB8B, OTUB1, SEMA6A, STK35, BRD1, ZBTB6, RANBP10, PCDH19, TMEM41B, HMGCS1, FCHSD2, RSBN1L, MARCHF5, PPP4R1, PDPR, ANXA2, NEGR1, SSBP2, ATF7IP, NEUROD2, PHLDA3, GRIA2, RBM6, ZNF207, NLK, PPP2R5E, OTOGL, TNRC6A, MBP, RNF13, KCNN3, PAIP1, PELI1, SLC25A3, GATA3, SRSF10, XRN1, PPP1R21, MAP4K3, DERL2, KLF5, STXBP4, NFATC3, CEP57, ATP2B4, MYO1C, ATP1A2, UBE2NL, TCAIM, LRRC4C, PFN2, SMARCA2, SYPL1, YY1, ITGA6, STAG1, EMC4, RPS25, LTB, PPP1R12C, CAPN7, ZBTB47, CREBBP, VAPB, MKRN1, MRPS25, ARID4B, GLUD2, CACNB1, SRSF8, SRSF11, CREB5, ZHX2, CLCN3, UBE2Q2, PHAF1, RUFY2, DNM2, ITGB4, EEA1, LMO4, HDHD2, HABP2, PRKAA1, STIMATE, HACD2, RNF111, XPO4, PPP6C, CHN2, PIANP, MAP3K2, YAF2, APOLD1, CNNM3, IGF2R, RNF152, UPF3B, E2F8, FOXJ2, PROSER1, HBP1, PPP1R11, GNPDA2, NAA25, ARL2, ITPRID2, ENAH, MTPN, CNOT11, BTG2, TNPO1, SPEN, ASPN, ACHE, SORBS1, RAB11FIP5, LURAP1L, ASB6, GABPB2, CFAP52, RSRP1, AKAP13, ALS2, RIMS1, HIRA, PRDM4, HDGF, C6orf120, BCR, APLN, PRKCH, PPP1R9A, PDIA6, ECT2, HDAC4, PLPP1, GOSR1, RAB11FIP2, PANK1, SYAP1, CALM1, MGLL, SALL2, PTMS, MIER3, ITM2C, HIF1A, TNFRSF21, ATL1, CDC14B, OCM, ATRX, EIF4G2, CCDC85A, KCNS3, ZFHX4, EPS8, QRICH1, GRB2, PCDH8, PRKACB, NCOA5, RERE, DEK, ZKSCAN1, DCAF7, RAB40C, AHCTF1, TRAPPC3, WIPF1, SNX3, TAOK2, KITLG, STX12, SRSF2, PCDHGC3, KLF11, SCOC, ZFAND4, INSR, TRIM3, SH3GLB1, MARCHF8, FOXF2, BACH2, CELF2, SPIN1, RDX, SENP1, SEMA4B, EML4, LGTN, FKBP1A, SP1, MPC1, PPP4R3A, UBE2B, ARHGAP26, P4HA2, JDP2, SLC24A3, CHORDC1, NSD3, MTCH2, ZNF746, SEMA6D, RAC1, CCNE2, PALS1, JOSD1, DR1, HS2ST1, PURA, FOS, ACSL3, TMEM161B, PPP2R1B, SLC20A2, COL24A1, CDC37L1, CAMTA1, MARCKS, STYX, PHF6, MET, SPRY4, MAP3K7, NFE2L1, FGD1, ARMCX2, MOB3B, PRKG1, IP6K1, SAR1B, TRIO, PKD1, SMARCA4, DNAJB9, DDX23, DCUN1D4, DOLPP1, WDR26, MAPK1, CAMTA2, MAPK9, BTBD10, TLNRD1, MIDN, CDH10, ITSN2, DCHS1, SMAD2, EXOC3L2, ALKBH8, CXCL12, ZNF24, PHLPP2, ROBO1, TTYH3, SRPRA, FBXW11, MNT, SFMBT1, NETO2, ACTR3, CNOT3, NFAT5, VAMP1, MBD6, TFAP2B, MYT1L, MOB1B, FRY, SORT1, B4GALT1, LRP2, ZBTB33, CDK12, KCNJ11, RNF139, MYH10, CADM2, WDR20, TRIP11, CHPF, POPDC1, MAP2K4, FASTK, RBBP4, GORASP2, DST, DMXL1, CREBL2, MBIP, NR4A3, FRMPD1, WHR1, TULP4, POLR3F, SKI, DPYSL2, NPLOC4, WSB1, MAPK14, PAPOLA, ACBD3, BRMS1L, ITPR3, HLF, OLFML2B, DCUN1D1, ATF7IP2, ITCH, IGF2BP3, RGS16, ZNF608, TGFBR2, PAFAH1B1, DPP8, SYT6, BTBD7, HSPB7, GSKIP, WBP11, TMCC1, CALU, MAPK6, HIGD1A, HECW2, PPP3R1, ZNF367, FGF2, SLC35G1, VSIR, EFHD1, UBE4A, PHF20L1, ETF1, RAB7A, ZFP91, LEFTY1, STXBP1, ADNP, EIF4G1, DLL1, SH3PXD2A, ZFP36, QTMAN, TSPAN12, SUMO3, GALNT7, AP1G1, PCNX1, CCNG2, NETO1, ASB7, TXNIP, AP3D1, EZH2, ANKRD11, COL5A2, PC, STAT3, HTR2C, LRRC8A, ABCF2, SETD1A, PABPN1, PPM1E, ATG16L1, GOLGA4, GLIS3, ERF, DDX5, YBX2, PARD6G, DDX6, SLC4A7, GLCCI1, NEDD4, ELAVL4, NRAS, ARID1B, PCBP1, RSBN1, FOSL1, EPHB1, RHOQ, PCDHGC4, EXOC6, MTMR2, UBQLN2, RASL11B, SNX21, CALM2, FAM13C, BRPF1, DAG1, CCNYL1, SPCS2, FBXO10, CHODL, FXR2, TTN, RHPN2, APC, PIGS, ENSA, MAPKAPK2, ZBTB41, ANK2, RNF125, CSNK1G1, ARK2C, RBBP7, MAB21L1, PAPOLG, ARPC1B, SIPA1L2, PEA15, ARID2, FZD4, PRLR, MARK4, PLK3, MAP3K3, PPIP5K2, UNK, PDE4B, HSPA8, R3HDM1, NDRG1, GABARAPL1, BTBD1, RALGPS1, CAPZA1, PKN2, USP3, FGF13, CAPN6, SSX2IP, HEY2, BNIP2, TOP1, LIF, HECTD1, ARHGAP5, CADM1, CLASRP, ETFRF1, MAN1A2, FNDC3A, SDC2, TUBA1A, WNT7A, ZC3H6, PCBP2, ANKFY1, ARHGEF4, MEA1, ALCAM, PTGFRN, SH3KBP1, TAB2, SEC24A, TNKS2, CSNK1G3, FOXK2, JAK1, RIC8B, UBTF, GPM6A, PSMA6, RAB14, RAB12, TENT5C, LATS2, TSHZ3, CCDC28A, KIAA0232, FAM91A1, RHBDF2, CDK2, GATAD2A, ATP2A2, BCOR, OTUD4, ATF1, FBXO21, TMEM168, CLINT1, VSX1, EMP1, IRF1, MAX, COBLL1, ZHX1, LRP12, NRBF2, TANC1, MYLK, PIKFYVE, GNAI3, MIER2, TMEM80, AGO1, FBXO30, ANAPC16, CUL4B, YES1, SGMS1, PRKACG, RALBP1, HEXIM1, TPD52, SMYD5, APBB3, OSBPL5, SUZ12, WDFY3, SUCO, MIB1, CHAC1, PRKAG2, TPBG, SCN3B, MIEF1, ACAD9, DNAJA2, MGRN1, TNRC6B, FBXO11, DOK2, CPSF6, DHDDS, PHF20, FCHO2, ESRRA, TBP, SFN, NUP58, SCAF4, URI1, ZBTB18, CPEB2, NR2C2, VMP1, RASD2, RAB5B, ZNF618, SEMA4G, ATP2B2, ZNF800, RFFL, PEX5, EGLN1, TGFB2, PBX3, CRISPLD1, GGA3, SYNJ1, VPS54, GOPC, RAPGEF4, ICA1L, TAF10, SYNE1, CDX2, VAMP8, SLC4A4, MNMIP1, ZDHHC9, WARS1, TEAD3, MITF, CCNE1, PPP6R2, ID2, ABHD3, ZNF664, ESRRG, XPO1, RCN2, ANKRD50, IGFBP5, EDA, HLTF, C9orf72, PRRX1, TJP1, CHD5, TPM3, TIPARP, GAS7, CAPN15, VPS36, FRYL, SUN1, KLK5, ZCCHC3, KIF5A, ZFP36L2, PPP2R5D, NABP1, ARL8B, SLC25A27, MICU1, FHL2, SUCLA2, AKT3, AHCY, RGL1, FRMD6, TMEM108, ZYX, CDC27, CYB561D1, STRIP2, NTN4, COL6A3, PHACTR2, SNTA1, BCL11B, DSEL, ABI2, RNF44, RUNX2, SMPD3, FMR1, ATP1B4, SP4, PCBP4, TTL, CUL2, LRIG1, AVL9, ACTR1A, PDGFRA, RARB, FNBP1L, CDH11, ABCC5, ADAMTS3, C21orf91, TGFBR1, MAML1, GNB2, TNP1, ELN, WDTC1, FZD1, ZNF652, MSL2, VTI1A, SLC23A2, SH3BP5, PLEKHA1, KDM4A, ERBIN, SREK1, NFIX, BICRA, BCHE, SCARB2, CNOT7, BFAR, SLC18A2, CHIC1, DLC1, LRRC59, GTF3C2, IKZF4, RASA1, SCN8A, BLCAP, FOXJ3, DDIT4, TOX, RSPO3, TSPAN13, NFIB, SLC2A3, MAFK, RSF1, SLC71A2, TATDN3, PDIK1L, EIF5A2, CNOT4, WDCP, STK38, SLC8A1, ARHGAP20, ZNF281, ARID1A, LHX8, PNRC1, NECTIN1, APPL1, ZBTB11, SPRED1, APLP2, SMAD4, FLRT2, XPOT, ABR, ANGEL1, KIAA0513, PLPP3, KCNN2, LHX6, LAMC1, NAV1, ZNF629, TNS1, CACNA2D3, PSKH1, PRKACA, ATP6V1F, ANK3, DYSF, EGR2, MAP1B, CLCN4, DNAJC7, CAMK2N1, ABTB2, TMED5, RBM12, PCDHAC2, TIMP3, MYO1E, INO80E, ACKR3, CSDE1, ORC5, SMAD7, STXBP3, ASXL2, KCNN4, FAM76B, PRX, PLXNA1, ZC3H12B, RAB6A, ETV1, BHLHE41, MYB, KLHL3, BLOC1S5, ADGRL3, CNIH1, SPRYD3, ESYT2, LIFR, HTR4, NAP1L2, ALKBH6, EIF4E3, BMAL1, SPOCK2, PHTF2, USP46, PMP2, PCDHGA3, MGAT4A, PRKAR2A, PCDHGA1, ASPH, G0S2, LRP6, KCNMA1, ARMC8, SMARCD2, ZMIZ1, MANF, EYA1, SRRM1, ARG1, MTOR, FRS2, ZNF644, SETD3, ATP1B2, BMPR2, MYO10, CAB39, UACA, MAP3K11, PAQR8, PPP1R12B, COL4A3, DIP2A, C8orf58, CD28, CENPO, LUC7L2, AGPAT1, ACVR2B, GDF10, GPR85, KBTBD4, ZBTB14, ADRB1, SMYD1, BACE1, ZCCHC14, PHIP, KRIT1, NBEA, CNN1, MBNL1, UBLCP1, RHOC, FIGN, HTRA3, N4BP1, MAP3K9, CNOT8, PAM, CAST, EPB41, TGIF1, VASP, DLG5, IPPK, TRPS1, MMD, UBE4B, CIAPIN1, CAV1, RAF1, ATXN7L2, GPC4, SVIL, FURIN, ACTL6A, FLRT3, DYRK1B, KLHL28, NDRG4, ITGAV, CTDSP1, PUM1, HOXB5, MAP2K3, EPHA7, DEDD, TMEM131L, ORMDL3, ITPR1, LRCH2, MTMR4, SLC6A6, PLAG1, SLCO4C1, ARL3, SORCS3, SATB2, SMURF1, KDM2A, KDM1B, ANKRD17, RAB11A, KMT2A, PPP6R3, TSPAN3, PSME3, FAM120A, TMEM33, MARCHF6, FZD6, KLHL20, PDE6D, HOXC10, EMC6, ATXN1, SLC22A17, MECP2, TIMP2, ABHD13, USP47, CNTNAP1, ZNF275, FUBP1, DCAF6, NUMB, MAPRE1, BOD1, TRIB1, BCLAF3, DUSP3, ABHD2, DCAF5, RHOA, HABP4, MMP16, ACAP2, KRAS, PIK3R1, LRFN5, ARID4A, HYCC2, GRHL2, ACBD5, ATF3, BRPF3, ARHGEF18, GOLPH3, TBC1D24, ADGRB3, SMARCA1, AFG1L, PAF1, KLF13, RALGAPB, NEBL, PITPNA, HVCN1, ZKSCAN2, CLTA, DUSP1, TRAM1, C6orf62, ADAM17, GID8, APPBP2, PGK1, CASR, TENM1, PATZ1, GPR137B, DTNB, ATP10A, RLF, KCNH8, OSBPL6, DMTN, PTBP1, MINAR1, SEPTIN3, YOD1, DORIP1, SPATA2, ARK2N, ZFAND3, ZBTB39, TESK2, FAM222A, BRWD1, DNAJC13, ETNK1, OXR1, TRPC4AP, YTHDC1, HNRNPLL, ZCCHC2, RNF11, HECA, EIF4A2, SET, AHDC1, PCDHA13, AHNAK, MORF4L2, GRM1, MFAP3L, ADCY9, RBBP6, FOXP1, CTDSPL, LPGAT1, QKI, MARCHF7, PLAGL1, SNX5, ZNF622, HUWE1, CEP120, ASAP1, ARHGEF11, CDH5, CERS6, ATP1B1, ALDH1A3, LYST, PMAIP1, WAPL, UBE2E3, TOX3, PID1, EPHA4, CIRBP, PTPN12, CPEB3, GJA1, EDEM3, PPP2R1A, KBTBD2, ELF2, ZNRF2, CBFA2T2, EPAS1, ATP6V0C, BAG5, CRKL, NRK, MLLT6, CTTNBP2, JAG1, PDE7B, FBN2, YWHAZ, MEF2C, PLXNA2, FBXO32, MEF2D, SENP7, VLDLR, LIMA1, FNBP4, RPS6KA3, NBL1, TUSC2, SOX13, GBF1, TCEAL8, ATAT1, PCMT1, USP45, GAP43, UBL3, SLC39A9, LIMK1, RAB10, MSI2, FZD10, ZHX3, HMBS, FBXL3, SMG7, CAMSAP2, PSD3, ELL, TSPYL2, ANKRD28, NEURL1, LDB1, KIF26B, HMGN1, MYO6, YPEL2, TGIF2, YBX3, VAPA, NUFIP2, AP2A1, NAGK, TCF20, UBE2J1, KLHL2, ANKRD54, MINK1, RNF138, SHANK2, HSPG2, MARCKSL1, LGR4, TSPAN14, CNNM4, BCLAF1, ARFGEF1, DIXDC1, DYRK1A, KCNAB1, TBX3, AP2B1, IRAK1, JPH1, CDC42, IL17RD, EPB41L1, TMED9, BCL2, DLG3, CAMK2D, TMEM64, RHOBTB1, ADAMTS1, UCHL1, PARD6B, CXCL10, BAZ2A, ZNF638, CDCA7, FOXA1, TMEM121, VPS37C, RNF38, ZDHHC21, GABRB2, PTPN4, STC1, UTRN, SLC44A1, CHST2, ABCA1, KCNH7, DYNC1LI2, LARP1, LARP4, CNOT12, PCDHGC5, NDRG3, CEP350, SEL1L, DENND2B, FAM117A, FBXO9, RIMS3, PIP5K1B, EHD3, SRSF7, NCOA7, CHD6, TRMT5, FBN1, ARL15, DAZAP2, PDCD4, SOCS5, CLTRN, SNURF, MSX1, MID1, SLC7A2, BICDL1, ULK1, SLC39A14, RELN, ZMYM2, SACS, SLC12A2, ENPP5, SH3BGRL2, IL13RA1, SCAMP1, CD2AP, LITAF, OSBPL11, KPNA1, ZNF512, ERBB3, RASSF2, VKORC1L1, USP38, BMPR1A, NRP1, TCF12, RXRB, ZFX, ZNF532, ALDH1A2, CDH2, TSC22D3, OTP, CHEK1, THAP11, TACC1, POGZ, LRBA, GAN, PACRG, ZNF236, KIF5B, MRC2, KLF12, MAGI1, TMCC3, NGFR, ZNF512B, E2F3, PEX5L, KDM6B, CILK1, TENT5A, AKAP6, TBC1D8B, CLASP2, PRR15, KHDRBS1, RAB15, HOXA13, SH2B3, ADGRG2, EGLN3, MAP7D1, CALM3, OSBPL8, RRAGD, CNOT6L, USP42, EBF3, RIMKLB, SLITRK4, HOXC8, PSME4, SEPTIN7, PNN, GNS, CACHD1, DNAH7, CC2D1B, NUAK2, RPS6KA5, ISOC1, STAU1, AFF4, ARHGAP24, UBE2V2, KLF3, ARHGEF17, ELK1, E2F7, SRPK2, FHOD3, KDM5C, DCAF8, RBM38, MRFAP1, NR3C2, DNAJC16, TPR, ZNF607, FGF7, LDLRAP1, CCND1, FAM131B, HOXC4, RAB5A, NTRK3, MYF5, PTPN3, BTG1, DIPK2A, PTBP2, GOLGA7, ELMO2, PPM1G, PTPRD, KIF3B, ADAMTS18, SERTAD2, PPARGC1A, FAM78A, NECAP1, RAPSN, FUT8, ATG9B, CBLN4, BCL9L, MAP1A, POU3F2, KLHL9, CAPZA2, KPNA3, RNF41, TSEN34, ZNF217, ZMYND11, ZER1, ANXA3, TAF5, PICALM, SRF, CAV2, GLIS2, MCF2, SOCS6, LMO3, AMOTL1, BAHD1, SPTLC1, ELMOD1, PTX3, ARCN1, ERC2, PPT2, LEFTY2, BAZ1A, TAOK1, NR5A1, SUV39H1, PAN3, CCDC6, STOX2, DENND11, PPRC1, GCNT2, UBE2D3, RGMA, KAT6A, HDLBP, DIP2B, UBE2D2, RNF4, CDC42EP3, ERG

Column: gm130-S2.xls-Predicted_PM_called_targets-Unnamed_12
Caption: the laboratory after an overnight fast. Subjects did not take their usual medication for **2**  Additional file 2miRNA lists and subject demographics  Click here for file
Genes (6): BCL2L11, HOXA3, PTBP1, HOXC8, BDNF, CDC42

Column: gm130-S2.xls-Baek_mir1-Unnamed_1
Caption: the laboratory after an overnight fast. Subjects did not take their usual medication for **2**  Additional file 2miRNA lists and subject demographics  Click here for file
Genes (219): FUBP1, MRPS27, RAB8A, ABCE1, GNPNAT1, HNRNPA1, WIZ, EIF5, CAND1, HADH, CEBPZ, DPF2, SCAF11, SEC61A1, SEC63, MRPL19, ARF4, DDX3X, KIF2A, GLS, PPIB, SMARCB1, DNAJC11, HACD3, PSMD8, ALDH3A2, SP1, SEC62, VEZF1, VASP, SFPQ, UQCC1, PTPN1, NMT1, BET1, PICALM, MED14, HP1BP3, GMFB, EIF2S1, CAPRIN1, TMED5, ALG2, EHD2, SLC25A22, ABCC1, ZNF326, SNTB2, CDC42, CSRP1, KRAS, RPA1, FAF2, SLC25A43, TERF2, NECAP2, PHC2, FUBP3, LUC7L3, G6PD, AP2B1, BRI3BP, ATP6V1B2, EIF2S3, ABCF2, ACTB, SUZ12, NUP50, CORO1C, ANP32B, COIL, CLN6, POLR2K, SMARCE1, CNOT1, NUCLEOLIN, ZYX, YWHAZ, YWHAQ, ARL8B, CDK4, CORO1B, OXCT1, ATP6V0A1, DHX15, BCAP29, CHRAC1, NBN, MKI67, COPA, ZC3H14, PDCD10, FOXK1, TMX1, ACOX1, DNAJB1, SNRPG, RAB22A, ASH2L, ATP6V0C, ZBTB38, GNB4, HNRNPA3, MRPL49, SEPTIN11, MATR3, SZT2, CTBP2, SIGMAR1, ARPC3, PALLD, UQCRB, DARS2, CRTAP, SYNE2, YES1, ABCB7, CTTN, RAP1A, ADAR, RNGTT, TBP, ARPC1A, SPIN1, OSBPL8, GNAI3, DHCR24, SAP30BP, MTX1, SMARCC1, VPS45, GPD2, IDH3A, SUDS3, CDC50A, KYAT3, ZC3HAV1, RAVER1, CAV2, TACO1, RAD50, RPRD1A, CNN3, ZNF148, SMARCA4, HSD17B11, BST2, CLTC, SRSF3, COLGALT1, ANP32E, CNP, CHD6, CUL3, TPM3, GNB1, SGF29, LETM1, G3BP2, SEPTIN6, LRRC8A, ALDH3A1, RRBP1, RNF40, CALM1, PHF14, MCU, EPB41L2, EIF1AX, PURG, TRA2B, SMC4, ACTN2, PXDN, MAGT1, NELFCD, NMT2, ZNF281, PDHA1, FGFR1, DLD, CRYZ, CERS2, ARCN1, DIDO1, PTBP1, CYB5B, SNRPE, WDR1, RAP1B, MRPS25, SSR1, ITPR2, MOV10, KTN1, HSPD1, NME1-NME2, ANXA2, KDELR2, TPM4, CD2AP, CAPZA1, CPSF6, ASPH, SLC7A11, RALA, SRSF9, LCP1, DOLPP1, SFXN1, DDX5, CYFIP2, HSP90B1, RAB8B, CAMK2G, YTHDC1, CYFIP1, PARVA, SLC25A1

Column: gm130-S2.xls-Baek_mir1-Unnamed_20
Caption: the laboratory after an overnight fast. Subjects did not take their usual medication for **2**  Additional file 2miRNA lists and subject demographics  Click here for file
Genes (62): RAP1B, CNN3, NUCLEOLIN, PPIB, ARPC1A, ANXA2, KTN1, DDX3X, BET1, RNGTT, SEC61A1, CORO1C, CALM1, CORO1B, DDX5, PTPN1, NUP50, SCAF11, SMARCB1, SRSF3, ANP32B, HSPD1, WDR1, CDC42, RNF40, ABCB7, YWHAZ, YES1, SEC62, YWHAQ, ATP6V1B2, CEBPZ, GNPNAT1, SEC63, RAP1A, GNB1, ZNF281, MATR3, CD2AP, SRSF9, RRBP1, HNRNPA3, TRA2B, ARF4, DHX15, ZNF148, TBP, ASH2L, ARCN1, ADAR, SLC25A1, PHC2, CLTC, PTBP1, RALA, NMT2, PDCD10, ATP6V0C, G6PD, GPD2, LETM1, PICALM

Column: gm130-S2.xls-Baek_mir124-Unnamed_1
Caption: the laboratory after an overnight fast. Subjects did not take their usual medication for **2**  Additional file 2miRNA lists and subject demographics  Click here for file
Genes (145): RIOX2, TJP1, SMU1, GTF3C5, PTBP3, LIMCH1, ACTN4, GNB4, CDK12, RCL1, KPNA4, RPL22, EIF3B, HADHA, RAI14, VIM, ABLIM3, PTBP2, SMAD4, TPM1, SRSF5, SUMO1, RPS23, CDK4, SP3, CD59, LUC7L2, GNAL, NT5E, MSN, LMNA, SPIN1, CPSF4, IGF2BP1, TIMM13, AURKA, FRG1, GNA13, DDX3X, PDLIM5, EZH2, PARP1, ZNF148, SEH1L, NSUN2, ZCCHC17, QKI, AHNAK2, EFHD2, RFX1, GNAI3, SNX9, TLN1, POLR1F, PTBP1, DNM2, RCC2, PRPF38B, SNRPE, MPHOSPH6, COL12A1, EBF1, MAGOHB, KAT7, MACF1, NKRF, HDLBP, SDAD1, CRTAP, G3BP1, FMR1, CDK2, ENAH, MYH9, CAV1, SMARCC1, ETV6, PLOD3, STOM, WTAP, PPIF, FXR1, DDX6, PLEC, NFIX, ERCC3, LARP1, MDN1, TIA1, RNMT, TFAP4, GNAI2, KRR1, PALMD, SP1, CDCA7L, CSDE1, CLIC4, FRAS1, VEZF1, COLGALT1, HNRNPU, ARPC1B, CBFB, XPO5, RAVER1, NOL10, GRSF1, NFIB, KANK2, MYCBP, SCAF11, SYMPK, GMFB, EIF2S1, MAPRE1, CREB1, TEAD1, TRIM25, TOPBP1, SREK1, BRD4, G3BP2, CD44, TOX, EXOSC2, DDX52, ACTR8, BEND3, UBTF, SEPTIN11, TRA2B, PDLIM7, ANXA5, NIP7, GATAD2B, MYH10, SEPTIN9, NMNAT1, NUMA1, SF3A1, HMGXB4, GNL3L, RPL28, ABCF2

Column: gm130-S2.xls-Baek_mir124-Unnamed_20
Caption: the laboratory after an overnight fast. Subjects did not take their usual medication for **2**  Additional file 2miRNA lists and subject demographics  Click here for file
Genes (54): MAPRE1, ZNF148, COL12A1, EZH2, KPNA4, FMR1, TOX, PTBP1, HADHA, DDX6, ACTN4, SREK1, MYH9, MYCBP, ENAH, TEAD1, CBFB, TLN1, GRSF1, GNAI3, SP1, TFAP4, DDX3X, XPO5, PTBP3, CREB1, MACF1, GNA13, LMNA, SP3, GMFB, RFX1, PLEC, KAT7, SDAD1, LUC7L2, NUMA1, PLOD3, GNAL, RAVER1, PPIF, NFIX, PTBP2, NFIB, DNM2, HMGXB4, QKI, MYH10, RAI14, WTAP, CAV1, GNAI2, VIM, ANXA5

Column: gm130-S2.xls-Baek_181-Unnamed_1
Caption: the laboratory after an overnight fast. Subjects did not take their usual medication for **2**  Additional file 2miRNA lists and subject demographics  Click here for file
Genes (200): SSR1, LIN7C, TPX2, PCID2, MRPS16, MAP1B, CKAP4, ARMC1, WDR36, WDR82, MYCBP2, NCBP2, SSB, CPSF6, STOM, ACTN2, BRCC3, EIF1AX, CLIC2, NOL9, TOPBP1, RHOG, ILF3, CREB1, GPATCH11, DIDO1, FLOT2, MCM6, MECP2, SPIN1, DBT, GTF2I, TAF15, PPIL1, ZFHX3, MSI2, NUDT21, NFIB, TTLL3, UBTF, IGF2BP2, NRAS, ARF6, TBL1XR1, CAPRIN1, TARDBP, ZNF207, DST, TGFBI, GTF2H1, TOX, DDX3X, CORO1C, SEPTIN11, PALLD, IGF2BP3, BCLAF1, PDZD11, MED20, FMR1, BAZ2A, CCNK, SPTBN1, SNX9, PPP2R5E, PDAP1, RFC3, CUL4A, UBP1, HMGB3, EXOSC3, THOC7, CFL2, MBNL3, TMED10, CDKN2AIP, NOL8, CRTAP, PACS2, METAP1, HMGB1, HLTF, HMGXB4, TRIM25, CDC26, LAS1L, BAG2, RBM27, CALD1, DARS1, LIMCH1, TNPO1, AFAP1, TMEM33, EED, RRP1B, CDC73, PAWR, EIF4A2, DEK, CCAR1, CD59, RPS29, DNAJA3, EIF1AY, CALR, API5, KRAS, RPRD1A, RBM26, HNRNPK, SMC1A, CAPZA1, NUFIP2, RAP1B, CDYL, PALM2AKAP2, DDX46, CAPZA2, RPL13A, SCAF11, HMGB2, ACTR2, QKI, CRNKL1, RBBP7, TEAD1, CGGBP1, MED13, NSD2, NCBP1, RAD23B, BOD1L1, PHF3, PROCR, TAF5, MYH10, PWP2, COIL, ARPC1B, RFC1, DNAJC13, MRE11, PPP1CB, TAF2, RPL15, ARL6IP5, SRSF5, BPTF, TRIM23, KPNA4, EIF3M, DCLK1, PCLAF, RECQL, KHSRP, ARPC1A, MYO1C, ALDH3A2, ZNF326, CNOT1, ADD1, SSR3, DNAJA2, RAI14, DDX31, GNB4, STAG1, COL5A1, G3BP2, FOXK2, RPL28, DIS3, FOXK1, PBRM1, PUM1, RCOR1, NR2C2, FRYL, YTHDF2, MBNL1, CDC50A, CHERP, HSPA5, BOD1, MARCKS, ARID2, SLC2A1, MRPS23, NSF, FNBP4, SUMO3, PCNP, PSPC1, PURG, SLC2A3, MYADM, YWHAG, YLPM1, DLD

Column: gm130-S2.xls-Baek_181-Unnamed_20
Caption: the laboratory after an overnight fast. Subjects did not take their usual medication for **2**  Additional file 2miRNA lists and subject demographics  Click here for file
Genes (50): PPP1CB, CREB1, HSPA5, CCNK, ILF3, PUM1, RBBP7, TEAD1, MAP1B, TOX, DEK, ZNF207, MYH10, PAWR, QKI, MECP2, EED, YWHAG, CDYL, MYO1C, PSPC1, TGFBI, DNAJA3, HMGB1, RAP1B, MYCBP2, G3BP2, BAZ2A, NR2C2, LIN7C, SLC2A3, HMGB2, EIF4A2, MARCKS, CCAR1, NFIB, PHF3, FMR1, DNAJC13, TNPO1, STAG1, MSI2, PCNP, DDX3X, HNRNPK, UBP1, METAP1, CGGBP1, TARDBP, BCLAF1
